Gene lists read by software from the paper's tables and supplementary files (Rummagene). Names were converted to human gene symbols, whatever the organism studied; row order is not kept.

Genes (15): ATP2A3, ATP2B1, ATP2B2, CA7, CLCN5, ITPR1, ITPR2, KCNJ16, KCNJ2, KCNMA1, SCNN1A, SCNN1B, SCNN1G, SLC4A5, SLC8A3
Column: pone.0130160.s002.xlsx-Table_S1-S1_Table_The_99_pairs_of_primers_used_in_this_study
Caption: localized in UTR regions and exons of these 15 genes for further association analysis (**S1 Table**)  The 99 pairs of primers used in this study.(XLSX)  Click here for additional data file

Genes (12): ATP2A3, ATP2B1, ATP2B2, CA7, CLCN5, ITPR1, ITPR2, KCNJ16, KCNJ2, KCNMA1, SLC4A5, SLC8A3
Column: pone.0130160.s003.docx-0-Gene
Caption: 99 SNPs in 15 genes and the information of gene location are presented in **S2 Table**  The location of the ion transport genes and the distribution of selected SNPs in each of them. aNo. of SNP = the number of the SNP selected in each gene(DOCX)  Click here for additional data file

Genes (9): ATP2A3, CA7, ITPR1, KCNMA1, SCNN1A, SCNN1B, SCNN1G, SLC4A5, SLC8A3
Column: pone.0130160.s004.docx-0-Gene
Caption: equilibrium were finally identified as polymorphic with MAF >1% and genotype call rates >90% (**S3 Table**)  The detail information of SNPs and their MAF and call rates in the experiment population. aMAF = Minor Allele Frequency.(DOCX)  Click here for additional data file

Paper: PMC4481273
